Paper: PMC5633893
Source: Rummagene, which extracts columns of genes from supplementary tables. Genes are given as human symbols even where the study used another organism, and not in the table's order.

Column: 13071_2017_2404_MOESM1_ESM.docx-0-Fragment_No
Caption: Conducted as described before [25], with minor modifications: partial sequences of nad5, nad**1**  Primers used to amplify and sequence the mitochondrial genome of Paratetraonchoides inermis. NCR is non-coding region. (DOCX 16 kb)
Genes (10): ATP5PF, F10, F11, F12, F2, F3, F5, F7, F8, F9
